Paper: PMC8396278
Gene lists read by software from the paper's tables and supplementary files (Rummagene). Names were converted to human gene symbols, whatever the organism studied; row order is not kept.

Column: ijms-22-08891.nxml--Regulin
Caption: SERCA inhibition and the effect of PLN on the apparent calcium affinity of SERCA (**Table 2**)  Number of molecular contacts between the regulins and SERCA transmembrane segments M2, M6, and M9PLNSLNDWORFMLNALN
Genes (5): ARLN, MLN, PLN, SLN, STRIT1
